Paper: PMC3530397
Source: Rummagene, which extracts columns of genes from supplementary tables. Genes are given as human symbols even where the study used another organism, and not in the table's order.

Column: v1.xml-Table_3-Candesartan_treatment
Genes (6): SLC9A9, SLCO1B1, MYO3B, EHF, GPR83, SCNN1G
